Paper: PMC3406594
Gene lists read by software from the paper's tables and supplementary files (Rummagene). Names were converted to human gene symbols, whatever the organism studied; row order is not kept.

Column: cddis201295x9.xls-Sheet1-SYMBOL; cddis201295x9.xls-Sheet1-ILMN_GENE; cddis201295x9.xls-Sheet1-TargetID_1
Caption: Click here for additional data file
Genes (32): TNF IL1B IRF7 NR4A2 IL1RN NFKB1 PLAU CFLAR BCL3 NFKBIA HMOX1 LTB CCL5 TNFAIP3 RELB SOD2 CD83 PIM1 STAT5A REL PTGS2 LTA CD44 CCL3 TRAF1 NFKBIE JUNB NFKB2 F3 PTAFR CXCL8 IER3

Column: cddis201295x16.xls-Sheet1-SYMBOL; cddis201295x16.xls-Sheet1-ILMN_GENE; cddis201295x16.xls-Sheet1-TargetID_1
Caption: Click here for additional data file
Genes (27): AVEN SPHK2 PIK3C2B BIRC3 PIK3CD BCL2L1 SOCS2 RELB HDAC7 CSF2RA NLRC4 PIK3CB FGFRL1 CEBPB NFKB2 SPHK1 BCL2 HDAC4 STAT5B SGK3 SGK1 IL3RA MCL1 TRMT61A UBE2Z IL15 BCL2L2

Column: cddis201295x14.xls-Sheet1-SYMBOL; cddis201295x14.xls-Sheet1-ILMN_GENE; cddis201295x14.xls-Sheet1-TargetID_1
Caption: Click here for additional data file
Genes (43): LGALS8 NLRP3 NLRP12 TNFSF10 TNFRSF21 PCBP4 CEBPB KDM1A LGALS3 RIPK3 BCL2L1 PTEN CARD11 TNFRSF10A FAS TNF TNFRSF14 FXR1 LGALS9 PDCD4 TRAF3 TRO MYCN IFNGR2 CARD9 TRAF5 IFT57 RIPK2 CIDEB TNFRSF10D DAPK1 MAP3K12 LTA ATF3 MAGED1 MYC PDCD6 TP63 IL10RB TM2D3 NOD2 LGALSL LGALS1

Column: cddis201295x12.xls-1-SYMBOL; cddis201295x12.xls-1-ILMN_GENE; cddis201295x12.xls-1-TargetID_1
Caption: Click here for additional data file
Genes (79): TRAF2 TNFRSF21 STAT5A IL15 CR2 WT1 BIRC2 MYC JUNB IRF7 NFKB1 TPMT BCL3 CCL3 CHUK BCL2 RELB IL1B TNF AGER PLAU IL10 REL PTGS2 FCER2 LTA CD48 SELP CD44 TRAF1 NFKB2 IKBKB RELA HMOX1 ORM1 ADORA1 CD3G IL1RN LTB CCND1 IKBKG CD83 PTAFR VCAM1 BAX SLC2A5 TP53 CCL5 S100A6 CFLAR IRF1 PRF1 CD69 BCL2L1 NR4A2 NFKBIB CXCL8 PIM1 IRF2 CCL15 GADD45B SOD2 NQO1 GSTP1 TNC IRF4 ICAM1 CD209 LGALS3 TAP1 CD74 F3 NFKBIE AGT G6PD IER3 NFKBIA VIM TNFAIP3
